Paper: PMC6728969
Gene lists read by software from the paper's tables and supplementary files (Rummagene). Names were converted to human gene symbols, whatever the organism studied; row order is not kept.

Column: 13045_2019_773_MOESM8_ESM.docx-2-Gene_Name
Caption: Total RNA of three high 1**8**  Table S2. The top 10 upregulated and downregulated lncRNA/mRNAs in RNA-seq. (DOCX 22 kb)
Genes (10): ANKRD22 APOE AZGP1 C1GALT1C1 CLDN3 GCNT3 JPT2 PLA2G7 PODXL2 SPDEF

Column: 13045_2019_773_MOESM8_ESM.docx-3-Gene_Name
Caption: Total RNA of three high 1**8**  Table S2. The top 10 upregulated and downregulated lncRNA/mRNAs in RNA-seq. (DOCX 22 kb)
Genes (10): CCDC141 CDHR3 CFAP157 CIMIP1 CXCL5 FAM216B SCGB1A1 TPPP3 TTN ZBED2
